Paper: PMC3750013
Gene lists read by software from the paper's tables and supplementary files (Rummagene). Names were converted to human gene symbols, whatever the organism studied; row order is not kept.

Column: pone.0073705.s001.xlsx-Sheet1-Table_S1_Primer_sequences_and_PCR_and_sequencing_reaction_conditions
Caption: Primer sequences and PCR and sequencing reaction conditions.(XLSX)  Click here for additional data file
Genes (7): AXIN2, EDA, EDAR, EDARADD, MSX1, PAX9, WNT10A
